Paper: PMC2944825
Source: Rummagene, which extracts columns of genes from supplementary tables. Genes are given as human symbols even where the study used another organism, and not in the table's order.

Column: pone.0012890.s001.xls-Sheet1-Gene
Caption: the protein and the SNP were linked to the same disease/disorder is presented in **Table S1**  List of proteins with domain altering SNPs (DD >0.1) for which both the SNP and the protein were previously associated in the literature with a hereditary disorder or complex disease. The columns in the table present the gene symbol, the SNP ID, the name of the domain with the SNP, whether is DD violation (yes) or violation of regular expression (no), and the associated disorder/disease.(0.02 MB XLS)  Click here for additional data file
Genes (27): ACADS, ATP1A2, CPT2, CRELD1, CRYGC, EGFR, ELANE, F11, FBN1, FLNA, GAA, KCNH2, LGI1, MCFD2, MPI, NKX2-1, NOTCH3, NPR2, PAFAH1B1, RHO, RYR1, SLURP1, TMPRSS3, TP53, TTR, TYR, WT1
